Paper: PMC8832504
Gene lists read by software from the paper's tables and supplementary files (Rummagene). Names were converted to human gene symbols, whatever the organism studied; row order is not kept.

Column: Table_1.xlsx-Table_S2-Unnamed_1
Caption: vs. IRs: 223 (IQR, 166–250) vs. 756 (IQR, 658–921) cells/μL (p < 0.001) (see **Table S1**)  Click here for additional data file
Genes (300): PMF1-BGLAP ZNF300 ASF1B TCN2 GPC2 SMPDL3A PAIP2B GLIS2 PRC1 DTL RSAD2 EPHB2 KCNC4 NCAPH GBP1 PKN3 IL4I1 PPP1R15A JUP SPEG TOP2A CHTF18 RSRP1 KIR2DL4 RPS28 ABCB9 IL11RA CKAP2L OAS3 AURKA TNFRSF25 GINS2 IGF2BP3 ADAMTS13 CACNB2 BIRC5 TLE2 CMPK2 FCGBP ELF3 ZNF577 IFIT3 IQCC EPHB4 LTBP3 ABCF2-H2BK1 EDAR CBX8 FLYWCH1 ITGAD ANTKMT NFKBIA RAB20 PLSCR1 UBE2C CRIP2 KIF15 IL1B DNAH8 FCRL5 SLC29A2 NOG CCDC163 S100P ZG16B GAL3ST4 CAPN3 CSAD IFI27 PSD CDC45 RUMY4 TOB1 IGFBP4 TPX2 TIGD1 FAM153A TGM2 PFN2 HMMR CFAP410 NCAPG COMTD1 ANKRD34A PRLR ISG15 DECR2 OAS1 EPHX2 GRM2 CCDC80 DNAJB13 CENPF ARMCX4 RPL13 WDR27 OVGP1 ZNF597 TMEM176A NDUFAF8 RGPD2 RGPD1 CEP55 DUSP1 DGKK GSDMB NEXN ATG9B ZNF208 TREML4 OAZ3 SAMD9 TNFSF10 SESN1 ZNF200 MT2A GOLGA8B PTPDC1 CCNA2 PLLP PLA2G4B RGS2 C3AR1 SEMA6C CRAMP1 SAP25 MKI67 C17orf100 ZNF135 RHPN1 OTOF PLEKHG5 TRABD2A TLR4 TMEM272 COL6A1 FOSB PARP9 GOLGA8A HERC5 LY6E OAS2 KIF11 CALCRL ZNF677 PLXNB1 LDOC1 TYMS LIPC RRM2 MRPL41 TLR3 C1QTNF6 GAMT CREM ESR2 MEGF6 ITIH4 FRMD3 BUB1 SHCBP1 DLGAP5 NME4 CCNL1 ETFBKMT HBG1 LMNB1 TTK NHERF2 SPATS2L SLC7A5 EPSTI1 ZNF444 KIFC1 FBXO2 PKMYT1 CCNB2 CD38 SH3YL1 CCDC85B MSR1 CCL4L2 OR2A7 DSEL PRR7 NUSAP1 WDR97 ZMYND10 XK OASL FAM111B MXRA8 STAT1 TBC1D3K HLA-DQB1 CCL3L3 MCM6 ALS2CL SLC1A4 SLC47A1 ENO3 NPAS2 CDC6 C1QC PLCE1 CARD6 AP1S3 ZNF382 PGGHG TLR8 S100A13 SERF1A IFI30 LOC102723996 ZNF213 CA1 VNN1 IFI6 MCC METAP1D ADAMTSL5 NXT1 ETV7 SLC6A16 WDR17 PASK RAB38 ROBO3 AZIN2 ASIC3 ZSCAN32 ZNF780A LRRC70 MANEAL CLSPN SEMA6A ITGA10 IFITM3 EIF2AK2 C1orf35 CROCC LMF1 LRP6 ZNF320 GMPR SYDE2 ANKRD55 ORC1 HOXA1 MELK GIMAP4 TEKTIP1 POC1B-GALNT4 EME2 PCED1A MERTK SPEF2 TRIP13 TMEM60 ZNF514 HSPG2 E2F2 IFIT2 LMNTD2 WNT10B AK5 PARD6G HBG2 MS4A4A CISH CES1 ANGPTL6 HJURP CDT1 TMOD1 UNKL PPP1R3E IFIT1 ADTRP ZNF205 FOS LGALS3BP VAMP1 GBP4 MX1 FPR2 ZNF284 DCHS1 ADAMTS10 RCN3 FBLN7 USP18 PCOLCE CCL2 LPAR2 KLHDC7B AGAP9 ANO9 ENPP2 SARDH

Column: Table_1.xlsx-Table_S2-Unnamed_2
Caption: vs. IRs: 223 (IQR, 166–250) vs. 756 (IQR, 658–921) cells/μL (p < 0.001) (see **Table S1**)  Click here for additional data file
Genes (300): OAS1 LMNB1 ASF1B TCN2 RPL13 CCL2 ABCB9 RCN3 ZNF677 GAL3ST4 MSR1 PGGHG NEXN MELK ENPP2 PSD ZNF780A ITGAD TNFSF10 WDR97 ALS2CL DECR2 GAMT CDC45 IFITM3 C1QC ZMYND10 ZNF284 KIR2DL4 GSDMB CENPF PRR7 TGM2 CAPN3 ZNF213 CCNL1 CACNB2 PKMYT1 CA1 FBXO2 IFI27 DNAJB13 FCGBP GPC2 IFIT1 LMNTD2 TMEM60 TBC1D3K KIF15 AURKA PAIP2B CKAP2L SLC6A16 TLR4 ATG9B PPP1R3E UBE2C FAM111B TOP2A EPHB2 NCAPH KIFC1 IGFBP4 IL4I1 TREML4 CCDC163 DSEL DNAH8 CDT1 SEMA6A HOXA1 PARD6G TMEM176A ZNF382 PPP1R15A IGF2BP3 MXRA8 SLC1A4 ADAMTS10 ZNF597 LRRC70 IFIT3 OVGP1 MRPL41 COL6A1 ENO3 BUB1 WDR17 MANEAL HJURP PTPDC1 STAT1 TMEM272 NOG FLYWCH1 LDOC1 ELF3 NPAS2 ZNF208 ZNF514 SESN1 UNKL SPEF2 MCM6 PLCE1 JUP SAMD9 EPHB4 LTBP3 GBP4 PLA2G4B HBG2 SLC7A5 DTL CEP55 LMF1 EPHX2 MKI67 GOLGA8A PCED1A POC1B-GALNT4 C1orf35 NXT1 ZG16B ASIC3 ROBO3 COMTD1 C1QTNF6 RSAD2 OASL C17orf100 OAS2 TNFRSF25 PRC1 C3AR1 PASK ANTKMT TMOD1 VNN1 METAP1D SPEG IFI30 ARMCX4 CHTF18 DGKK GLIS2 SAP25 NME4 FPR2 ORC1 FOS FBLN7 LGALS3BP FAM153A NFKBIA MS4A4A ZNF444 SMPDL3A WDR27 S100P CFAP410 RPS28 XK KLHDC7B PMF1-BGLAP GMPR FCRL5 GBP1 CCNA2 ETFBKMT SYDE2 ADAMTSL5 TTK OTOF ESR2 CREM TEKTIP1 IL1B CCNB2 AK5 TLR8 PRLR RAB20 E2F2 ITGA10 LY6E CMPK2 CRIP2 TOB1 ADAMTS13 NUSAP1 TLE2 CES1 CCDC85B PCOLCE HBG1 FRMD3 IFI6 PLLP WNT10B TIGD1 SERF1A RSRP1 GIMAP4 MERTK PAK6 BIRC5 CCDC80 OR2A7 OAS3 RGPD1 SHCBP1 SEMA6C ZSCAN32 DLGAP5 SARDH FOSB CRAMP1 DCHS1 DUSP1 TRABD2A AGAP9 HMMR CCL3L1 TYMS ZNF205 MX1 SH3YL1 MEGF6 GOLGA8B HSPG2 ZNF200 EDAR PFN2 IQCC LIPC USP18 OAZ3 ITIH4 ABCF2 S100A13 NDUFAF8 EME2 ZNF300 ANKRD34A TPX2 TRIP13 HLA-DQB1 CCL4L2 LPAR2 KIF11 AZIN2 RAB38 RHPN1 CARD6 ANKRD55 SPATS2L ANGPTL6 ADTRP PLEKHG5 SLC47A1 GRM2 ETV7 VAMP1 ZNF577 PARP9 PLXNB1 NCAPG RUMY4 IFIT2 ISG15 TLR3 RGPD2 CD38 CSAD KCNC4 CALCRL SLC29A2 CBX8 PLSCR1 ZNF320 CROCC EIF2AK2 CDC6 LRP6 CLSPN NHERF2 MCC EPSTI1 ZNF135 IL11RA HERC5 AP1S3 RRM2 PKN3 RGS2 GINS2 CISH ANO9 MT2A

Column: Table_1.xlsx-Table_S4-b-Unnamed_1
Caption: vs. IRs: 223 (IQR, 166–250) vs. 756 (IQR, 658–921) cells/μL (p < 0.001) (see **Table S1**)  Click here for additional data file
Genes (146): SGPL1 FCGR2B CREB1 SOCS3 RABL6 NEDD8 TGFB1I1 IKZF3 GSE1 PDCD1 CTLA4 ATG5 FANCG LPL NGLY1 MAPKAP1 NELFA EBI3 IL1RN AREG SUMO3 ELAVL1 HDAC11 NUPR1 HDAC3 IRF9 KEAP1 MYBL2 IFNE TREX1 PKD2 BTK TENM1 SAMHD1 SMARCE1 HLA-B KDM5B IRF1 SH3BP2 GSTO1 IDO1 AKT2 IFNA2 IKZF1 PRL ISG15 STING1 E2F6 ATF6 MAGEA11 COPA SOCS1 IFNL1 ADAR DUSP6 NPC2 CNOT7 IRF3 TGM2 SKP2 EIF2AK3 RC3H1 XIAP ERBB4 NACC1 NLRP11 TOB1 CDC73 TNK2 LLGL2 STAT6 USP15 FPR2 TRPS1 LIPG RNF31 FOXO1 RARA TRIM37 HDAC5 RNF216 HACE1 PLAAT4 SMARCB1 RNASEL TRIM38 ATXN3 CDK2AP1 SFTPA1 USP13 TRIM23 KMT5B IFNL4 LIN9 CKAP2L IFNB1 GPER1 MAP3K7 STAT2 UBE2I PDLIM2 NCOR2 IRS2 GPBP1 TAB1 RARB STAT1 CEBPA KLF8 MAPK1 GAB3 EIF2AK2 PCLAF UXT NELFCD USP18 TLR9 PGR MDM2 GAPDH MAVS PAF1 HOOK3 FCAR TAP1 SPI1 TLR7 RPL11 IFNAR2 KPNA2 IRGM BMP7 CDKN3 IFNG MRE11 SUMO1 RAE1 PTGS2 P2RX7 PPP2CB LBP CGAS NELFE PTEN ZNF395 MSR1

Column: Table_1.xlsx-Table_S5-Unnamed_1
Caption: vs. IRs: 223 (IQR, 166–250) vs. 756 (IQR, 658–921) cells/μL (p < 0.001) (see **Table S1**)  Click here for additional data file
Genes (48): TRIM21 IFITM3 IFIH1 PSME2 CASP1 TRIM26 PLSCR1 DDX60 RSAD2 IFIT3 EPSTI1 ADAR TRAFD1 IRF2 IL15 OASL LGALS3BP PSMA3 HERC6 PARP14 USP18 NMI STAT2 PSMB9 CMPK2 TAP1 IRF7 IFIT2 MX1 OGFR LAP3 RTP4 GBP4 IFI27 UBE2L6 ISG20 IFI44L SP110 LY6E ISG15 IFI35 BST2 BATF2 IFI30 HELZ2 IFI44 EIF2AK2 SAMD9L

Column: Table_1.xlsx-Table_S8-Unnamed_1
Caption: vs. IRs: 223 (IQR, 166–250) vs. 756 (IQR, 658–921) cells/μL (p < 0.001) (see **Table S1**)  Click here for additional data file
Genes (1036): SLC29A2 NAA40 GNG11 FKBP15 VPS13D SLC46A3 ZNF83 RPS20 FHIP2B ACTL6A ZNF43 INTS15 TSC2 IMPA2 AURKAIP1 METTL3 RPS3A DUSP23 CMTM5 NLRC4 ACP2 ASAP1 YRDC UPF3B LENG8 PPOX DUSP8 RNF149 SAMD3 RPS17 RRN3 RPS18 BUD31 GPS1 RPS7 PABPC1L TECPR2 MICOS10 PTPRO SEC24D RPL38 TTC7B SLAMF6 NDUFA9 ZBTB38 FCRL6 ZFAND2A ALAS2 PREPL CD38 OXCT1 IGF1R CTTN GFER DOCK4 RPL13A DAPK2 UBXN4 SBDS SNCA IL1RAP PFDN5 RPL31 SLIRP EIF4EBP1 ITGAX LAMTOR5 GAPDHS GRAMD1C BST2 EEF1B2 RPL34 RPL7A TCIRG1 SUPT7L BFSP1 ZNF33A BLK KLF5 PUDP RUSF1 SEC31B VPS35 H3-3A IRS2 CD300E COPB2 CREBZF STX3 GFI1B RPL4 DTX3L EIF5 RGL2 MTREX CEP55 JRKL XPO6 PPP1CC NRGN DDX23 HSPD1 EPS15 SCIMP NELFB IARS1 CLU RPL10A MGAM GET3 TGFB1I1 RPS24 P4HTM MFAP3L AKAP13 ANKRD13D CRAMP1 MRI1 ZNF589 OTUB1 TUBB1 NAGK TTC22 FEM1B KIR2DL1 NPR2 IFRD1 PLIN4 SLC6A6 FBXO44 ACSL1 EDC4 PAN3 ABHD5 CYTH4 WDR26 MTURN GNB4 MRPS25 FAF2 NPM1 RPL6 KLRD1 ZNF213 LMAN1 DNAH1 ITGB5 CTR9 MAP3K12 OAS2 RPS5 BBS7 TEKTIP1 TPMT TUBGCP6 LZTR1 HEXD RTF2 SNAPC4 CD46 FCSK GOT2 TAF1 ADGRE3 XKR8 ZNF827 REPS2 ELP1 SLX4 ESYT1 SSH3 ABCA3 COG8 CTDSPL FAM53C ACOT13 GID4 SREK1IP1 MRPL4 IFT172 SLC6A8 INPP4A DENND3 PPP4R1 CDK5RAP3 RAD52 SMCHD1 MMP9 EDC3 AHDC1 ZNF862 ADSS2 ETNK1 ACLY ADCK2 GBP4 DYRK2 SLMAP TMX1 ATF1 MAST3 STK38 ADA2 DDO LY6G6F GTPBP4 SEC23B LGR6 RPL17 MORF4L1 PHOSPHO1 RPS25 PAFAH2 C1GALT1C1 RPL30 SVIL GOLGA8B CCT3 VIM SAMHD1 RFLNB PRPF31 ASRGL1 MGAT4B PREX1 HIGD1A CCT7 TSPAN13 F13A1 CCL5 TRAF7 EVI5 SNX22 LMTK3 TMEM164 NUMBL WDR90 BCAR3 ABRACL NT5M FHL1 HIF1A CEACAM4 FCHO1 CCR5 NUCKS1 METTL16 MYBPC3 PTGS1 TMC8 IRAG2 SOD2 CAPN10 SLC9A7 PRRC2B UBE2B SBF1 RPL32 SOCS5 ZNF597 TCHP NAMPT COPA MYO9A PROS1 FOSB TELO2 CCNL2 HNRNPH1 MYOF ANXA9 DENND4B ATP5MF DGAT2 CHLSN SART3 BASP1 GP6 KCTD13 AP1AR RAB40C RPS27A ZNF76 HMGXB4 TCEANC2 ATXN1 ENPP3 UXT BCL7A TSPAN9 TRIM22 GNAI2 TMEM183A EIF2S2 MYLK4 SLC30A6 BRICD5 SPG7 CLEC1B TIGD7 SDHC FCGRT ELAPOR1 CIAO3 UNKL LMAN2L ROPN1L GNAZ RSRP1 DCAF8 GAB3 OAZ2 SLC25A39 SCML1 ASH2L UBA5 ATP6V0C RBM28 ATG2A PEAR1 SCARB2 TRIM5 LRRK2 OGDH ESAM RPL41 ATG2B CAB39 OSBPL2 TP53 TUBA1A AMIGO1 SRPRA MAP1LC3A ZDHHC18 PHF6 SDHD SENP7 GART RIOX2 AGO2 CHI3L1 TDRKH TNS3 RPL35A EPB41L3 USP20 SELENOF DECR2 KDM2A ZNF608 SOS2 CSRNP1 YWHAE LGALS9 PIP4P2 C5AR2 HIP1 RNF24 RPL29 RPS16 HAUS1 RPS12 LRRC23 BLVRA MINK1 LGALSL MYL9 PPP1R2 HPS5 CHTF18 RPS14 AKAP9 CSF2RB CKAP5 PPP1R12B PGP IBTK PGAP3 LTBP4 LRP10 RNF34 DOK3 MDH1 RHOBTB1 PHKA2 R3HDM4 NSUN7 SNAPIN TMEM87B VNN2 USP32 UBN1 NDUFA13 MAP4K4 NUCLEOLIN AKAP19 ADIPOR1 ANKRD34B EDEM3 SLC26A11 ZNF236 SMARCAD1 AP4M1 RPL24 AP1S2 GLT1D1 ADGRG3 ADCK5 IFITM2 PI4K2B CDK19 RACK1 RSRC1 PKMYT1 TRIM3 ZFP64 MINDY2 ASB7 KLHL17 BEND2 ZNF24 TTC14 CYP4F3 ZMIZ2 MS4A4A CTBS IFFO1 SPTLC2 MBOAT7 ORM2 FRY ATOSB TLR7 HDAC10 JMJD1C IFI35 DTL SAP18 ARHGAP45 SUGP2 RPN2 NLGN3 PALS1 IFI27 UBE2E1 CX3CR1 RAB11FIP3 ICAM2 PHB1 SLC25A28 ADGRG1 ATP5F1C SLC25A12 LMF1 PPBP CUL2 FCGR3B RPUSD1 TRIM34 RECQL HLA-DOB SPAG9 NADSYN1 TRA2B MGA LAS1L ERI2 CYP2D6 MCM3AP SLC4A2 SPIB SF3B3 SAMD9L TMEM259 ENGASE SLC25A20 KLHL12 SEC61A1 SEC14L1 RBBP4 STAT2 ELMO3 P2RY10 CD22 RPL27 GFI1 L3HYPDH ELP3 RPL22 MUS81 ZDHHC8 TBC1D17 RPL27A PAQR8 COX4I1 NDUFB5 CACNA1H GTF3C6 ACOX1 MBOAT2 AEBP2 TMEM209 NDUFA8 TBX21 MPO RPS23 PLPP5 RPL39 RPL36 C19orf53 PDHA1 GNPTG CHD2 API5 WBP2 SHPRH PKN2 RASGRP2 FBXO7 FAM219B REL CDS2 POLE PRDX1 C1orf198 CPD DHX38 RASGRP1 MID1IP1 IL1R2 TIMM44 PRPSAP2 LHX4 FAM193B MAPKBP1 KDM6B PTPRN2 HPSE PLXNA3 PCYT1A TBL3 MYO19 APOBEC3C METTL17 CD79A EIF1 EFTUD2 OBI1 DGKZ LARS1 BDH2 SEC14L5 CEP78 SYNE2 HDAC6 PNPO CCDC88B ACTR2 IGSF8 MYLK SPARC PIGQ ZNF248 SLC19A1 MMP25 BIRC6 TP53INP2 RAF1 PGRMC1 GON7 SLC4A1AP MIB2 PLAC8 TFE3 INKA2 RALGAPA2 GNG7 FCRLA PIN1 SLFN12L ANTKMT SUPT16H NHERF2 SPNS1 IDUA XAF1 GLUL ANXA7 TMEM214 ABLIM3 TRPV2 MRPS10 CTCF ANO8 D2HGDH EPS15L1 NT5DC1 TRPM6 DGAT1 SLC44A1 GLT8D1 ABTB1 BRD9 CEACAM3 LONP1 KPNA6 TGFBI STXBP5 DNAJC25-GNG10 CBR1 BTF3 ZBTB33 YPEL5 SRSF3 COX5B PSMB7 ZAP70 CCNJL ERGIC1 PF4 GRK3 ADAM9 NDRG1 TBC1D24 RXRB CCL3L1 TOR1AIP2 PARN EIF3M TPT1 CCL4L2 VAMP8 HSPE1 TMC6 ZNF146 KAT2A L3MBTL2 SLC9A6 CCDC154 RPS21 ECH1 PGLYRP1 LMF2 SCRN1 JPT2 UBC PFKFB4 TUBA8 CCR1 COPZ1 RPS10 WDR24 DCAF15 DEDD2 TPRN ALOX12 HBG2 KCNAB2 NEURL4 RAN RAB5IF AGER ARL13B PLPPR2 FAM234A SSH2 HVCN1 POFUT2 CTC1 TSPAN32 RPS19 UBA52 EML3 PAK1 LRRC4 VPS36 CARNMT1 MACF1 PADI4 UEVLD XPO1 AP1G2 THBS3 ACAP3 RPL19 HYOU1 PDGFD RPS13 MPIG6B AGAP6 TMPO SARM1 PHF12 RPL7 DUSP10 CR2 MKNK2 TRAPPC14 TJAP1 HPRT1 PKD1 PHIP RPL5 TREM1 ARRB2 SLC22A4 SGSM2 VPS41 RASSF2 RPS11 HERC1 DPAGT1 RYR1 WDR5 SDAD1 PAX5 PNKP SLC24A3 DCAF13 ZNF142 CASP1 PTCD3 MYD88 SACS PDLIM7 XKR6 SYTL1 ATAD3A PDIA4 DOCK5 LAGE3 CCDC78 MIF DDX6 PTGDS MPEG1 POLRMT SYNGR3 NHLRC2 IFI16 VPS16 PBX2 FGD3 CDK10 ACSL5 OMA1 GNG10 UTP14C KRT23 PSMA6 SLC44A2 KIF27 ARSA SYNE1 RPL15 BDP1 DDX60 EXOSC1 KDM4A AKR1A1 MAPK3 CPVL CACNB1 SLC11A1 SMC1A MAMDC4 VEZF1 BCL2L1 ALPK1 AQP9 SMOX CRY2 ARAP3 CAVIN2 MRS2 IFT140 PPP1R15A SLC45A4 PREP ALPL MINDY1 RTCB PGGHG LRCH4 SLC17A5 ZNF174 RGS9 TBCB AASDH BAZ2B SFI1 RPS15A ZNF200 CENPT WWC3 PCNA SLPI FCHSD1 MYO1F EEF1A1 UQCR10 VASP ATP5PD PELI1 MICAL3 SNX17 CCDC59 B3GAT3 NFATC2IP ATP6V1F MANSC1 MIGA2 SLC25A37 POLDIP2 STEAP4 KCNK7 RPRD1B HAGHL TMEM86B MAK CNP CAT TDRP ERGIC3 SRSF1 MZF1 RAP2A ITGA2B GLIS2 EIF3H FGL2 PCSK7 DDX46 RPS8 EEF1D ADRB2 HBD COMMD1 HBG1 SMIM15 RAB10 GIMAP4 CD33 ARFGAP1 C11orf21 LIMA1 PHF21A INPP5E RALB USP15 ITGB3 PNPT1 OTUD7B MEN1 VMP1 RPL35 LMTK2 SLC4A1 RPLP0 TMEM154 MMRN1 NECAP2 CELSR3 RBM6 ITGB8 PSMD1 NRBP2 UCKL1 GAN OR2W3 ZFPM1 RPL23A TMEM40 CFAP45 NISCH UBE2K DNAJC8 PANX2 CUL1 ATP5PB SEC23A CMC4 CYSLTR1 PRDX4 ALOX5AP DHX34 DCTPP1 RPS6 METRN HAGH DLEC1 DCP1A FBRSL1 PDCD11 CSF3R GABBR1 CACUL1 SLC12A6 UBALD2 CREB5 TP53I13 ATP5F1B GRAP2 ANXA2 BANK1 CD19 NEXN AFF3 TYK2 STK40 HECTD1 RNF10 BRD10 NTHL1 SNRPF HINT1 MEGF6 BCL10 PSMC3 PSMB1 KDM4B SIPA1L1 ALDH18A1 NCR1 TAL1 RASAL3 PHC2 TAF1C FBL CCDC12 RTEL1 RPL26 ARHGAP10 RPL26L1 FAHD1 DGKH GATA2 WAS CLASRP IER5 AKAP17A SLC25A40 FAXDC2 STK11IP PRKAR2B TMED3 TREML1 TOR1B NR6A1 MSTO1 SELP DNAAF10 ZNF860 CEP192 RPL11 EHD4 ANKZF1 SLC12A9 HDLBP LTBP1 BTAF1 TRIM25 GLI4 OAS1 ADAM10 WASHC2A AK2 POFUT1 RPA1 ICE2 FBXL16 CASP8AP2 OSER1 PLA2G6 ABCA2 TRIM73 PRKCD FOXN3 DNASE1L1 KIFC2 MEGF8 NCF4 PAN2 MTMR9 SCAND1 GLCE RNF141 SAMD9 RPS27 CAPS GUCY1B1 DNTTIP2 ITPR3 ZNF117 BCL11A CHMP5 PHF1 DPM1 LMTK1 COX6C VAMP1 RALGPS2 CNR2 SHCBP1 ANKRD13A UBE2L3 RPL18A IRAG1 CMTM2 TRMT2A SH3BGRL2 MME GZMH MCTS1 PCSK6 USO1 SEC61B NACA CD200 ZNF516 EEIG1 HMMR CUL9 TREML2 REM2 OBSCN PTCD1 ICAM3 ZNF217 RHOH MATR3 MXD1 COX17 POMGNT1 COL18A1

Column: Table_1.xlsx-Table_S9-Unnamed_1
Caption: vs. IRs: 223 (IQR, 166–250) vs. 756 (IQR, 658–921) cells/μL (p < 0.001) (see **Table S1**)  Click here for additional data file
Genes (406): TUFM SIGLEC5 ABCD1 SPG21 SARNP PRNP YJU2B NAALADL1 NGB PGK1 LTV1 ZMYM3 LTBP3 RHOB SLC25A1 SNX19 PDCD2L DHRS4L2 DDX56 TP53BP1 NCSTN OAF TRIM29 PDXDC1 PREP YDJC SOCS5 RXRB TMEM71 ATP6V1H S1PR4 IFI27 PLAGL2 SP100 METTL4 XPO7 BCL7C PIGF DHX57 CCT8 MACROD2 ARL8B GNG5 SDHB GFRA3 CR1 FXR1 RHEB TAF6L MT1X NTSR1 ZZEF1 ZNF100 PHAF1 GTF3C3 RBMX2 UAP1L1 OSCAR NOD2 TMCO4 TOP2B GABPB1 EIF2B1 TSPYL1 NDUFB7 NUP210 SDCBP ECHS1 INO80 GTF2F1 DNAJB2 CD320 PPARGC1B DGKA TOE1 ARL4C RAN ARHGAP44 CLASP1 ETFB SNX12 PAIP2 REST ZNF532 SLC46A3 TBC1D2B ANAPC5 PSMG4 TOLLIP DPP3 YEATS2 NBR1 HTRA1 PARVG SAFB2 FKBP4 ME2 MAGED1 CDK2 BMF KIDINS220 NOSIP RELB SRSF10 DDX1 MUL1 ADD3 ZNF641 HUWE1 SERPINA10 ABHD14B ATP1A1 RBM4B RNF34 SCARB2 SGK1 BRI3 GRWD1 PSMB5 NARS2 TXNRD1 MAGED2 GNB2 BCL7B VPREB3 RAB4A NDUFA9 PRKCH MOSPD3 PTRH1 KCNQ2 PTPRM ZFPL1 TMEM45B ZNF45 PRR7 ATE1 SLC2A14 GOSR2 ELOA PSMD1 ARMC10 HPRT1 ATP5F1A ZNFX1 EXOSC4 FUCA1 FASTKD4 CMTM6 PCBD2 TBC1D9 LSAMP FAM193A TACC3 RIN3 DYRK4 ECM2 CD8B KDM1A IMMT SF3B1 ZBTB17 CDH6 RPS6KB2 CLDN16 PPIE TTC31 CD83 FBXL5 H3-5 CPLX4 RPRD1B LRFN4 HCN2 VSX1 HECTD1 IL15RA NFU1 ZNF746 THY1 SAFB CD1D MLF2 ADHFE1 SDHA PLA2G6 LGALS3 HSD17B11 RAD9A KBTBD4 RNF26 TSPAN14 HSP90AB1 IMPG1 LDLRAD1 CLN6 PROK2 NOL12 SPRYD4 GIT2 VPS25 RFWD3 FRAT1 ZNF587 RAD17 SAP130 ZNF688 PCNT ID1 B3GALT4 TGFB3 NR1H2 TM9SF4 SCN4A HSPH1 RTL8B RALB SERPINB9 MRPL12 BRD10 PKD2 SLC49A4 SGTA DDX47 EBP STS ACAP3 GPR150 CHIC2 IL1A PTK2 BATF3 USP21 TSPYL6 ZMYND19 WDR83 RER1 CD300A GCNT1 NAGA PTS MAP2K5 CFAP300 FSTL3 SPEN DOK3 NDUFA1 NAAA KIAA1191 APEH UBE2A RPL27A SVIL GORASP1 LPCAT3 TM7SF3 HYI OSTM1 ECE1 SNRPC RNF103 WIPI1 DNAJB4 MT1M PAK1 TBX5 ANKRD55 FIS1 FIP1L1 NANS C19orf25 CBLB OR52H1 POLD1 SNRPB SMU1 MACO1 IL25 RIOK2 TBCE BRMS1 SIN3A RNF170 BID UVRAG PRC1 RCCD1 IAH1 ADA CRYL1 LRRC8C ABCB1 SPRING1 CD19 ADPRS RTEL1 DCDC2 MPV17 RBM23 SESN3 RFESD LRP3 NUBP2 DBI FLAD1 GGA3 AGPAT3 SYT7 SLFNL1 RPAP1 ALKBH7 AGPAT1 CARM1 UCHL3 RPL6 MIIP PRP4K CDK9 THOC3 PSMA6 CTNNBIP1 CGN TMEM158 ZNF592 POLR1H CCDC22 MBD1 TRPC5 UBXN11 P2RX4 MAP4K4 MAD2L2 LBH CLK1 MAEA NXF1 SPTBN5 NFATC4 MAL POLR2B JUNB HNRNPL ABCF3 PSMB3 NSF DUS1L NCAPD2 STAM TMF1 PHACTR4 RNASE4 U2AF1L4 ZNF513 MDH1B OR10V1 FHIP1B FOXP1 BCL10 FBXO21 FOLR2 CKAP5 PPP1R11 BYSL SH2D3A CIC TBKBP1 RASSF2 FTO SPHKAP SLC35H1 ZMAT2 STT3A GALNT4 GET4 CPEB4 NUDT14 MAP2K3 SMYD4 SYTL1 CD33 PRPF4 DYNLT1 IDS GLB1L ZBED4 KLHL21 SFXN5 UCKL1 ATG16L1 SH3PXD2B WWP2 GALNT11 APOBEC1 BACH2 SUPT6H DCAF12 HEATR3 CDV3 TIAM2 DYM PAXX ZCCHC3 BCL6 PEF1 POLR2C HSH2D
